Paper: PMC12772540
Gene lists read by software from the paper's tables and supplementary files (Rummagene). Names were converted to human gene symbols, whatever the organism studied; row order is not kept.

Column: jcp-79-1-s001.pdf-0-Gene
Genes (10): APC, AXIN1, AXIN2, CSNK1A1, CTNNB1, EP300, GSK3B, MYC, PPP2R1A, TCF7L2
